Source: Rummagene, which extracts columns of genes from supplementary tables. Genes are given as human symbols even where the study used another organism, and not in the table's order.

Genes (18): WIPI2, BAX, CDK16, TRIM34, ATM, GFAP, LRSAM1, EIF4G1, TP73, TSC1, ATP6V0A1, MAPT, AKT1, VHL, OPTN, MTMR3, SNX6, TRIM13
Column: fpsyt-16-1567148.nxml-Table_2-Gene_abbreviation

Paper: PMC11897231
